Paper: PMC10171901
Gene lists read by software from the paper's tables and supplementary files (Rummagene). Names were converted to human gene symbols, whatever the organism studied; row order is not kept.

Column: mmc1.docx-1-SNo
Caption: Supplementary material
Genes (8): C5, C7, C6, C12orf57, C3, C4A, C2, C9
